Paper: PMC6226300
Source: Rummagene, which extracts columns of genes from supplementary tables. Genes are given as human symbols even where the study used another organism, and not in the table's order.

Column: pone.0206757.s005.xls-Raw_data_of_Fig_5-Raw_data_of_Fig_5A
Caption: Raw data.(XLS)  Click here for additional data file
Genes (10): AEBP1 ANGPTL8 CAV1 CXCL9 DGAT2 FABP4 KLF6 LEP MAP2K6 SCD

Column: pone.0206757.s004.xls-Sheet1-symbol
Caption: 8 pathways, including the MAPK signaling pathway, glutamatergic synapses, and the glucagon signaling pathway (**S4 Table**)  Differentially expressed target genes of miRNAs.(XLS)  Click here for additional data file
Genes (38): ACSM1 ANXA1 CAV1 CH25H CHRDL2 CIB2 CIITA CISH DGAT2 DLK1 EFEMP1 ELOVL5 ERFE FASN GHRH GMFG GPX3 GRP HSPA6 INSIG1 LEP LRRC56 MICAL2 MYBPH MYH6 OLFM1 PRR32 PTGDS RBP4 RGS2 S100A4 SCD SEMA6C SPP1 SPTBN2 TAFA5 THBS1 UCHL1

Column: pone.0206757.s004.xls-Sheet2-symbol
Genes (29): ACSM1 ANXA1 CAV1 CAV2 CH25H CHRDL2 CIITA CISH DLK1 ELOVL5 ERFE FASN GHRH GRP HSPA6 INSIG1 LEP LRRC56 MICAL2 MYBPH MYH6 OLFM1 PRR32 RBP4 RGS2 SEMA6C SPTBN2 THBS1 UCHL1
